Paper: PMC13505173
Gene lists read by software from the paper's tables and supplementary files (Rummagene). Names were converted to human gene symbols, whatever the organism studied; row order is not kept.

Column: 12859_2026_6519_MOESM3_ESM.tsv--symbol
Genes (63): KIR2DL1 PTGDR NRCAM LINGO2 MB21D2 ZNF727 SPAG1 TTC38 ROBO1 DMD PTGDS CERCAM DRAXIN FGFBP2 PRF1 SPON2 NEFL TIGIT FBLN2 ST8SIA6 NEXMIF ISM1 ANKRD18A NKG7 ADRB2 SH2D1B TNFRSF4 CACHD1 PAK6 GZMB SLC1A7 NUAK1 C1orf21 RHOC PDE9A LRRN3 EDA NAP1L2 PRSS23 PCDH1 FCGR3A CHN1 KIFC3 LGALS1 MYO6 KLRF1 MAMLD1 CD248 GATA2 MAF RGS9 NCAM1 BNC2 LPCAT1 TMTC1 ADGRG1 IGFBP3 S100A10 DGKK PDGFB TPRG1 KIF21A CST7

Column: 12859_2026_6519_MOESM3_ESM.tsv--genes
Genes (62): PTGDR CACHD1 KLRF1 NAP1L2 PDE9A TNFRSF4 SPON2 KIF21A FBLN2 GZMB MYO6 LINGO2 RHOC NCAM1 MAF TPRG1 ANKRD18A NKG7 EDA CHN1 SLC1A7 NRCAM MAMLD1 KIR2DL1 CD248 FGFBP2 LGALS1 NUAK1 CERCAM TIGIT NEXMIF ST8SIA6 PDGFB LRRN3 S100A10 TMTC1 DMD DRAXIN GATA2 TTC38 MB21D2 DGKK BNC2 PRSS23 SH2D1B LPCAT1 PTGDS FCGR3A ZNF727 KIFC3 SPAG1 C1orf21 IGFBP3 RGS9 CST7 ADGRG1 ROBO1 ADRB2 PRF1 NEFL ISM1 PCDH1
